Paper: PMC10260479
Source: Rummagene, which extracts columns of genes from supplementary tables. Genes are given as human symbols even where the study used another organism, and not in the table's order.

Column: TCA-14-1589-s001.docx-0-MMR
Caption: PALB2, PARP1, PMS2, POLE, RAD21, RAD50, RAD51, RAD51B, RAD51C, RAD51D, RAD52, and RAD54L (Table **S1**)  Table S1. Gene pathways involved in the DDR network. Table S2. Frequency of pDDR gene mutations and the difference alleles in this cohort  Click here for additional data file
Genes (6): MSH2, PMS2, MSH6, PMS1, MLH1, MSH3

Column: TCA-14-1589-s001.docx-0-HR
Genes (10): RAD51D, RAD21, NBN, BRCA1, RAD51, RAD54L, RAD52, RAD50, MRE11, RAD51B

Column: TCA-14-1589-s001.docx-0-FA
Genes (8): RAD51C, PALB2, FANCA, BRIP1, FANCC, XRCC2, BRCA2, BLM

Column: TCA-14-1589-s001.docx-0-Checkpoint
Genes (5): MDC1, ATR, CHEK1, ATM, CHEK2

Column: TCA-14-1589-s001.docx-0-Others
Genes (5): RECQL4, MUTYH, PARP1, POLE, RECQL
